Paper: PMC5426703
Gene lists read by software from the paper's tables and supplementary files (Rummagene). Names were converted to human gene symbols, whatever the organism studied; row order is not kept.

Column: pone.0177080.s003.docx-0-Gene; pone.0177080.s001.docx-0-Gene; pone.0177080.s004.docx-0-Gene
Caption: rs14170, rs11428092, rs2123111, rs1729674 and rs10865331between male AS patients and controls (P<0.05 for all) (**S3 Table**)  The distribution of genotype and allele of identified SNPs in male AS cases and male healthy controls.(DOCX)  Click here for additional data file
Genes (6): SANBR, B3GNT2, DEMA1, USP34, FAM161A, COMMD1
